Paper: PMC4506715
Source: Rummagene, which extracts columns of genes from supplementary tables. Genes are given as human symbols even where the study used another organism, and not in the table's order.

Column: v1.xml--Gene
Genes (5): DLL4, JAG2, CD200, DLL1, JAG1
